Paper: PMC9219455
Source: Rummagene, which extracts columns of genes from supplementary tables. Genes are given as human symbols even where the study used another organism, and not in the table's order.

Column: animals-12-01536.nxml--Sample_ID
Caption: Samples from 15 healthy captive giant pandas were obtained (**Table 1**)  Giant panda seminal plasma samples informationG1G2G3G4G5G6G7G8G9G10G11G12G13G14G15
Genes (8): BAG6, C6orf47, CLIC1, GPANK1, MSH5, PPT2, PRB3, WHR1
